Paper: PMC9995796
Gene lists read by software from the paper's tables and supplementary files (Rummagene). Names were converted to human gene symbols, whatever the organism studied; row order is not kept.

Column: etm-25-04-11845.nxml--Key_transcription_factor
Caption: STAT3, PPARG, SP1 and JUN were associated with the regulation of the PI3K/AKT/mTOR pathway (**Table I**)  Key transcription factors of PI3K/AKT/mTOR biomarkers in cervical squamous cell carcinoma and adenocarcinomaTSC22D3TP53ARRELANFKB1STAT3PPARGSP1JUN
Genes (9): AR, JUN, NFKB1, PPARG, RELA, SP1, STAT3, TP53, TSC22D3
